Paper: PMC13661559
Gene lists read by software from the paper's tables and supplementary files (Rummagene). Names were converted to human gene symbols, whatever the organism studied; row order is not kept.

Column: v1.xml-Table_1-Gene
Genes (6): HPRT1, IL12RB1, IL12RB2, IL23R, RORC, TBX21
